Paper: PMC12334743
Gene lists read by software from the paper's tables and supplementary files (Rummagene). Names were converted to human gene symbols, whatever the organism studied; row order is not kept.

Column: 41420_2025_2658_MOESM5_ESM.docx-0-Gene
Genes (5): TJP1 CXCR3 STING1 AIM2 GAPDH
